Paper: PMC10827662
Gene lists read by software from the paper's tables and supplementary files (Rummagene). Names were converted to human gene symbols, whatever the organism studied; row order is not kept.

Column: 41380_2023_Article_2174.nxml-Table_2-Nearest_Gene
Genes (12): ADGRB1, AGRN, FAF1, FOCAD, FOXP1, HMGN1, IHO1, KLF8, MTF2, NPC1, RBM27, SAMHD1

Column: 41380_2023_2174_MOESM2_ESM.xlsx-Table_ST4-Unnamed_8
Genes (50): ADGRB1, ADH1B, AGRN, ANKRD36, AUTS2, CBX5, CHRNB4, DOC2A, DRD2, EXOG, FAF1, FBXL16, FOCAD, FOXP1, FTO, GCKR, GPR139, HMGN1, HTT, IGSF9B, IHO1, IZUMO1, KLB, KLF8, KLHL29, MLXIPL, MSANTD1, MTF2, NPC1, NUP160, PHACTR1, PKD1L3, PMFBP1, POU6F2, RBM27, RIT2, RMC1, SACK1E, SAMHD1, SBK1, SCAPER, SLC39A8, STK33, STPG2, SULT1A2, SYT14, TCF4, TLCD3B, TMEM161B, XRCC6

Column: 41380_2023_2174_MOESM2_ESM.xlsx-Table_ST6-Unnamed_3; 41380_2023_2174_MOESM2_ESM.xlsx-Table_ST6-Unnamed_4
Genes (15): ANKRD36, ARIH2, BRWD1, DOC2A, IFT172, IST1, MLXIPL, MST1R, NPC1, NPIPB8, NUP160, PSMG1, RNF123, SULT1A2, TAS2R38

Column: 41380_2023_2174_MOESM2_ESM.xlsx-Table_ST7-Unnamed_1
Genes (1197): AAR2, AARS1, ABCA1, ABCB9, ABCC3, ABCG1, ABCG5, ABCG8, ABHD1, ABHD11, ABI3, ACAA1, ACAD8, ACAP3, ACBD4, ACO2, ACP2, ACSM3, ACSM5, ACTR1B, ACVR2B, ACYP1, ADAMTS7, ADCY4, ADD1, ADGRB1, ADGRF3, ADGRV1, ADH1A, ADH1B, ADH4, ADH5, ADH6, ADH7, ADRA2C, AGBL2, AGBL5, AGK, AGRN, AKIP1, AKR1B1, AKTIP, ALAS2, ALDH7A1, ALDOA, ALK, AMFR, AMIGO3, AMPH, AMT, ANKK1, ANKRD23, ANKRD29, ANKRD34C, ANKRD36, ANKRD39, ANTKMT, AP1G1, AP2S1, APEH, APOB, APOBR, APOL3, ARC, ARFGAP2, ARHGAP1, ARHGAP27, ARID2, ARIH2, ARL17A, ARL17B, ARL5B, ARL6IP4, ARRDC3, ASCL2, ASPHD1, ASPRV1, ASXL2, ATAD2B, ATAD3A, ATF7, ATP2A1, ATP5F1B, ATP5MC1, ATP5MC2, ATP6V0A2, ATRAID, ATRIP, ATXN1L, ATXN2L, AURKAIP1, AUTS2, AVIL, B3GALT5, B3GNT4, B4GALNT2, BABAM2, BANK1, BAX, BAZ1B, BAZ2A, BCAR3, BCAT2, BCKDK, BCL7B, BCL7C, BCO2, BDH2, BECN1, BEND5, BEST3, BHLHE22, BIRC2, BIVM, BLOC1S1, BOLA2, BOLA2B, BRWD1, BSN, BTN3A3, BUD23, C10orf105, C11orf16, C14orf132, C16orf54, C17orf58, C18orf54, C19orf73, C1QB, C1QTNF12, C1QTNF4, C1orf159, C1orf174, C1orf198, C1orf74, C3orf18, C3orf62, C4BPA, C4orf17, CA11, CABLES1, CABYR, CACNA2D2, CAD, CALB2, CALCOCO1, CALCOCO2, CALHM6, CALML6, CAMKMT, CAMKV, CAPNS2, CARD8, CBX1, CBX5, CCDC121, CCDC134, CCDC17, CCDC18, CCDC43, CCDC51, CCDC62, CCDC68, CCDC71, CCDC78, CCDC92, CCKBR, CCNH, CCP110, CCT2, CD14, CD19, CD2BP2, CD34, CD38, CDC25A, CDC27, CDH2, CDHR4, CDIPT, CDK20, CDK2AP1, CDKN2C, CELF1, CENPA, CENPE, CENPM, CENPT, CES1, CETN3, CFAP119, CGB2, CGREF1, CHADL, CHAF1B, CHRNA3, CHRNA5, CHRNB4, CHTF18, CHTF8, CIAO1, CIAO3, CIMIP7, CISD2, CKAP5, CLCN7, CLEC18A, CLEC18C, CLEC19A, CLEC5A, CLIP1, CLIP2, CLN3, CMSS1, CMTR2, CNGA3, CNGA4, CNN3, CNNM3, CNNM4, CNOT2, CNOT6L, COA5, COCH, COG4, COG8, COL7A1, COMMD4, COPZ1, CORO1A, COX4I1, COX5B, COX6B1, COX7C, CPA3, CR1L, CR2, CRABP1, CREB5, CRHR1, CSDC2, CSRNP1, CSTPP1, CTF1, CTNNBL1, CTPS2, CTSH, CYB561D2, CYB5B, CYLD, CYP2D6, CYP7B1, DAAM1, DAG1, DALRD3, DAPP1, DBF4B, DBP, DCAKD, DCTPP1, DDB2, DDIT4L, DDX19B, DDX55, DDX60, DECR2, DENND11, DENND2B, DENND5A, DENR, DESI1, DHODH, DHX38, DIABLO, DIPK1A, DLEC1, DMRTA2, DMXL2, DNAAF19, DNAH10, DNAJA4, DNAJB14, DNAJB7, DNAJC27, DNAJC30, DNAJC5G, DOC2A, DOCK3, DOK7, DPEP2, DPEP3, DPYSL3, DPYSL5, DR1, DRC1, DRD2, DSN1, DTX3, DVL1, DYNLT1, DYRK1A, EBNA1BP2, ECHDC2, EDN1, EEPD1, EFCAB13, EFTUD2, EIF2B1, EIF2B4, EIF3C, EIF3CL, EIF3D, EIF4E, EIF4E3, EIF4H, ELL, ELOVL2, EMCN, EMILIN1, EP300, EPHB1, EPS15, ERG, ESYT1, ETFA, ETS2, EXD2, EXOG, EXOSC6, F2, FAABTP, FAAH2, FAF1, FAHD2B, FAM114A1, FAM13A, FAM178B, FAM180B, FAM187A, FAM228A, FAM228B, FAXC, FBRS, FBXL16, FBXL19, FBXL4, FBXO22, FGD3, FGF21, FHIP1B, FIMP1, FKBP1B, FMNL1, FNBP4, FNDC10, FNDC4, FOCAD, FOSL2, FOXP1, FOXR2, FRS2, FTL, FTO, FUT1, FUT2, FUT9, FZD2, FZD9, G0S2, GADD45B, GALNT1, GATB, GBP1, GBP2, GCH1, GCKR, GCM2, GDE1, GDF7, GDPD3, GET1, GFOD1, GGH, GID4, GIP, GJC1, GLG1, GLS2, GMPPB, GNAI2, GNAO1, GNAT1, GNGT2, GOLPH3L, GORASP1, GOSR2, GPAT2, GPBAR1, GPER1, GPN1, GPR137, GPR139, GPR84, GPRC5B, GPS2, GPX1, GRAMD1C, GRK4, GRWD1, GSDMD, GTF2H3, GTF2IRD1, GTF3C1, GTF3C2, GTPBP1, GTSF1, GYS1, H2AZ1, HACD4, HAGHL, HAPLN3, HARBI1, HAS3, HBZ, HCAR1, HCAR3, HDC, HEMK1, HERC5, HES4, HEXIM1, HEXIM2, HGFAC, HHAT, HIGD1B, HIGD2A, HIP1R, HIRIP3, HIVEP1, HKDC1, HMG20A, HMGN1, HNRNPA1, HOXB1, HOXB13, HOXB2, HOXB3, HOXB4, HOXB6, HOXB7, HOXB8, HOXB9, HOXC10, HOXC11, HOXC12, HOXC13, HOXC4, HOXC5, HOXC6, HOXC8, HOXC9, HP, HPR, HS1BP3, HS3ST2, HSD11B1, HSD17B14, HSD3B7, HTT, HYAL1, HYAL2, HYAL3, HYDIN, HYKK, IARS1, IFI44, IFI44L, IFIT1, IFRD2, IFT172, IGF2BP1, IGSF9B, IHO1, IL15, IL15RA, IL18, IL27, IL4R, IMP3, IMPDH2, INKA1, INO80E, INPP5D, IP6K1, IP6K2, IQCK, IRAG1, IREB2, IRF6, IRF8, IRX3, IRX5, IRX6, ISG15, ISL2, IST1, ITGA5, ITGA7, ITGAL, ITGAM, ITGB3, ITSN2, IZUMO1, JAK2, JAM3, JMJD8, JOSD1, JTB, KANSL1, KANSL3, KAT8, KATNIP, KBTBD4, KCNAB2, KCNH1, KCNJ6, KCNMB4, KCTD13, KCTD16, KDM2B, KHK, KIF22, KLB, KLF11, KLF8, KLHDC8B, KLHL17, KLHL29, KLHL5, KLHL9, KMT5A, KNOP1, KNTC1, KPNB1, KRTCAP3, KYNU, L3MBTL2, LAMA3, LAMB2, LAMP2, LAMTOR3, LAP3, LARS1, LAT, LCA5L, LDAH, LGALS3BP, LGR5, LIAS, LILRB4, LIMK1, LMAN2L, LMF1, LMO1, LPAR5, LPCAT2, LPGAT1, LRFN1, LRP4, LRPAP1, LRPPRC, LRRC10, LRRC37A, LRRC37A2, LRRC37A3, LSMEM2, LY6D, LYPD2, LYSMD3, MADD, MAF, MAGEH1, MAK, MAMSTR, MAN2C1, MANBAL, MAP1LC3A, MAP4, MAPK3, MAPKAPK3, MAPRE3, MAPT, MARVELD3, MAZ, MBLAC2, MC4R, MCHR1, MCRIP2, ME3, MEF2C, MEI1, METAP1, METRN, METTL26, METTL27, MFSD2B, MGAM, MGAT3, MIB2, MITF, MKS1, MLLT3, MLST8, MLXIP, MLXIPL, MMP23B, MMS22L, MON1A, MOV10, MPHOSPH9, MPP3, MPV17, MROH8, MRPL11, MRPL33, MRPL53, MS4A4A, MSANTD1, MSLN, MSRA, MST1, MST1R, MT1A, MT1E, MT1F, MT1G, MT1H, MT1M, MT1X, MT2A, MTCH2, MTCL2, MTRFR, MTTP, MUC1, MVP, MX1, MYBPC3, MYBPH, MYD88, MYEF2, MYG1, MYL11, MYLIP, MYO9B, MYOF, MYRFL, N4BP2, N4BP2L1, NAGA, NCAM1, NCF4, NCKAP1L, NCKIPSD, NDRG2, NDRG3, NDUFA6, NDUFAF3, NDUFB10, NDUFS3, NFAM1, NFAT5, NFATC2IP, NFE2, NFE2L1, NFKB1, NGFR, NHLRC4, NICN1, NICOL1, NIP7, NLRC5, NLRP14, NME4, NME6, NMT1, NNAT, NOB1, NOC2L, NOP14, NPC1, NPEPPS, NPHP4, NPIPB11, NPIPB6, NPIPB7, NPIPB8, NPIPB9, NPRL2, NPRL3, NQO1, NR1H3, NRBP1, NRDC, NRG4, NRIP3, NSF, NSUN5, NTN5, NUBP2, NUDT1, NUDT21, NUP160, NUPR1, NUTF2, ODC1, OGFOD1, OGFOD2, ORAI1, ORAI3, ORC3, OST4, OXSR1, P4HTM, PA2G4, PACSIN3, PAGR1, PAQR6, PARP2, PARP3, PATL2, PBRM1, PBX3, PCDH10, PDCD6, PDE1B, PDF, PDK2, PDPR, PDS5A, PDZRN3, PEAK1, PERM1, PFDN5, PFKFB2, PFKFB4, PFKM, PFN4, PGAP2, PGAP6, PHACTR1, PHETA2, PHF20, PHF5A, PHKG2, PHLPP2, PHOSPHO1, PICALM, PIGN, PIGP, PIGQ, PIGU, PIK3C3, PITPNM2, PLA2G4C, PLAAT4, PLAC8L1, PLB1, PLCD3, PLD3, PLEKHA4, PLEKHB1, PLEKHG4, PLEKHM1, PLEKHN1, PLIN4, PLS1, PLXNA1, PLXNB1, PMAIP1, PMFBP1, PMM1, PNPO, POLR3H, POM121, POU3F2, POU4F3, POU6F2, PPM1G, PPP1CB, PPP2R1B, PPP4C, PPP4R2, PRAC1, PREB, PRELID2, PREPL, PRKAR2A, PRR14, PRR30, PRR35, PRRT2, PRSS37, PSMA4, PSMB10, PSMC3, PSMD7, PSME1, PSME2, PSME3, PSMG1, PSTPIP1, PTGER3, PTK2, PTK2B, PTP4A3, PTPDC1, PTPMT1, PTPN9, PTPRB, PTPRJ, PTPRM, PTPRR, PTS, QPRT, QRICH1, RAB10, RAB27B, RAB34, RAB3IP, RAB40C, RAB5IF, RABEP2, RANBP10, RANGAP1, RAP1GDS1, RAPSN, RASA1, RASIP1, RASSF1, RBBP8, RBKS, RBL1, RBL2, RBM12B, RBM27, RBM47, RBM5, RBM6, RBX1, RCN2, RCOR3, REC8, RELCH, RFC1, RFC2, RFLNA, RFWD3, RGL2, RGS1, RGS12, RHBDL1, RHOA, RHOT2, RIC3, RILPL1, RILPL2, RIOK3, RIT2, RMC1, RNF11, RNF123, RNF151, RNF152, RNF223, RNF31, RNF4, RNF40, RPGRIP1L, RPL12, RPL18, RPL27A, RPL41, RPL9, RPN2, RPRML, RPS11, RPS2, RPUSD1, RRAGB, RRAS, RSRC2, RTN1, RTTN, RUNX1T1, RUVBL2, SACK1E, SAMHD1, SBK1, SBNO1, SCAF1, SCAPER, SCD, SCN5A, SCNN1D, SCUBE2, SDSL, SEMA3F, SEMA4C, SEPHS2, SEPTIN1, SERTAD4, SETD1A, SEZ6L2, SF3B3, SF3B6, SGF29, SH2B1, SH3BGR, SH3RF2, SHISA5, SIX2, SIX3, SKIC8, SLA2, SLC18B1, SLC22A1, SLC24A2, SLC25A17, SLC25A20, SLC25A4, SLC26A6, SLC30A3, SLC35D4, SLC35F6, SLC39A13, SLC39A8, SLC4A1AP, SLC5A6, SLC6A2, SLC75A1, SLC7A1, SLC8A2, SLC9B1, SLX1A, SLX1B, SMCO4, SMDT1, SMIM13, SMIM14, SMUG1, SNF8, SNRNP35, SNU13, SNUPN, SNX10, SNX17, SNX33, SOFU1, SOX8, SP2, SP6, SPACA4, SPATA31H1, SPATA32, SPHK2, SPI1, SPIN2A, SPIN2B, SPIN3, SPINK1, SPINK8, SPN, SPNS1, SPOP, SPPL2C, SRCAP, SREBF1, SREBF2, SSU72, ST13, STARD10, STARD6, STAT1, STAT5A, STH, STK33, STPG2, STUB1, STX1A, STX1B, SUCLA2, SULT1A1, SULT1A2, SULT1A3, SULT1A4, SULT2B1, SUPT7L, SWAP70, SYT14, SYT4, TANGO6, TAOK2, TARBP2, TAS2R38, TAS2R4, TAS2R5, TAT, TBC1D10B, TBC1D4, TBC1D7, TBKBP1, TBL2, TBL3, TBX21, TBX6, TCEAL1, TCERG1, TCF23, TCF4, TCTA, TCTN2, TEF, TESPA1, TGIF2, TGIF2-RAB5IF, THAP11, THAP2, THEM6, THUMPD1, THYN1, TLCD3B, TLDC2, TLR1, TLR10, TLR6, TMA7, TMC5, TMED2, TMED5, TMED6, TMEM115, TMEM127, TMEM131, TMEM143, TMEM156, TMEM161B, TMEM170B, TMEM214, TMEM219, TMEM266, TMEM41B, TMEM52, TMEM71, TMEM9B, TNFRSF18, TNFRSF4, TNFSF13B, TNIP2, TNRC6B, TOB2, TOMM40L, TP53I3, TPI1, TRABD2B, TRAF3IP3, TRAF5, TRAF7, TRAIP, TRDMT1, TREX1, TRIM50, TRIM54, TRIM66, TRIM74, TRIQK, TRMT10A, TRMT61B, TRO, TRPM4, TSNARE1, TSNAXIP1, TSPAN3, TSPAN5, TSPAN8, TSR3, TTC12, TTC21A, TTC27, TTC3, TTC32, TTC39A, TTC39C, TTLL10, TTLL6, TUB, TUBB4B, TUFM, TUSC2, TXNL1, TXNL4B, UBA7, UBE2D3, UBE2J2, UBE2K, UBE2L6, UBE2Q2, UBE2Z, UBQLN2, UBXN2A, UCHL1, UCN, UCN2, UGDH, UNC50, UQCRC1, USP19, USP4, USP51, UTP25, UTP4, VAC14, VAMP5, VCF2, VCPIP1, VILL, VPS26C, VPS33A, VPS35L, VPS37B, VPS37D, VPS41, VPS4A, VWDE, WARS1, WBP2NL, WDCP, WDR19, WDR24, WDR43, WDR48, WDR6, WDR7, WDR90, WEE1, WEE2, WFIKKN1, WNT3, WNT7A, WNT9B, WWP2, XIRP1, XPNPEP3, XPO6, XRCC6, XYLB, YAE1, YIPF5, YOD1, YPEL3, ZAP70, ZBTB16, ZC3H10, ZC3H7B, ZCCHC8, ZFHX3, ZFYVE16, ZFYVE28, ZNF114, ZNF19, ZNF214, ZNF23, ZNF385A, ZNF391, ZNF48, ZNF480, ZNF512, ZNF513, ZNF521, ZNF589, ZNF629, ZNF646, ZNF652, ZNF664, ZNF668, ZNF688, ZNF689, ZNF747, ZNF764, ZNF768, ZNF77, ZNF771, ZNF785, ZNF800, ZNF821, ZRANB2, ZXDB

Column: 41380_2023_2174_MOESM2_ESM.xlsx-Table_ST7-Unnamed_2
Genes (1201): AAR2, AARS1, ABCA1, ABCB9, ABCC3, ABCG1, ABCG5, ABCG8, ABHD1, ABHD11, ABI3, ACAA1, ACAD8, ACAP3, ACBD4, ACO2, ACP2, ACSM3, ACSM5, ACTR1B, ACVR2B, ACYP1, ADAMTS7, ADCY4, ADD1, ADGRB1, ADGRF3, ADGRV1, ADH1A, ADH1B, ADH4, ADH5, ADH6, ADH7, ADRA2C, AGBL2, AGBL5, AGK, AGRN, AKIP1, AKR1B1, AKTIP, ALAS2, ALDH7A1, ALDOA, ALK, AMFR, AMIGO3, AMPH, AMT, ANKK1, ANKRD23, ANKRD29, ANKRD34C, ANKRD36, ANKRD39, ANTKMT, AP1G1, AP2S1, APEH, APOB, APOBR, APOL3, ARC, ARFGAP2, ARHGAP1, ARHGAP27, ARID2, ARIH2, ARL17A, ARL17B, ARL5B, ARL6IP4, ARRDC3, ASCL2, ASPHD1, ASPRV1, ASXL2, ATAD2B, ATAD3A, ATF7, ATF7-NPFF, ATP2A1, ATP5F1B, ATP5MC1, ATP5MC2, ATP6V0A2, ATRAID, ATRIP, ATXN1L, ATXN2L, AURKAIP1, AUTS2, AVIL, B3GALT5, B3GNT4, B4GALNT2, BABAM2, BANK1, BAX, BAZ1B, BAZ2A, BCAR3, BCAT2, BCKDK, BCL7B, BCL7C, BCO2, BDH2, BECN1, BEND5, BEST3, BHLHE22, BIRC2, BIVM, BLOC1S1, BOLA2, BOLA2B, BRWD1, BSN, BTN3A3, BUD23, C10orf105, C11orf16, C14orf132, C16orf54, C17orf58, C18orf54, C19orf73, C1QB, C1QTNF12, C1QTNF4, C1orf159, C1orf174, C1orf198, C1orf74, C3orf18, C3orf62, C4BPA, C4orf17, C4orf54, CA11, CABLES1, CABYR, CACNA2D2, CAD, CALB2, CALCOCO1, CALCOCO2, CALHM6, CALML6, CAMKMT, CAMKV, CAPNS2, CARD8, CBX1, CBX5, CCDC121, CCDC134, CCDC17, CCDC18, CCDC43, CCDC51, CCDC62, CCDC68, CCDC71, CCDC78, CCDC92, CCKBR, CCNH, CCP110, CCT2, CD14, CD19, CD2BP2, CD34, CD38, CDC25A, CDC27, CDH2, CDHR4, CDIPT, CDK20, CDK2AP1, CDKN2C, CELF1, CENPA, CENPE, CENPM, CENPT, CES1, CETN3, CFAP119, CGB2, CGREF1, CHADL, CHAF1B, CHRNA3, CHRNA5, CHRNB4, CHTF18, CHTF8, CIAO1, CIAO3, CIMIP7, CISD2, CKAP5, CLCN7, CLEC18A, CLEC18C, CLEC19A, CLEC5A, CLIP1, CLIP2, CLN3, CMSS1, CMTR2, CNGA3, CNGA4, CNN3, CNNM3, CNNM4, CNOT2, CNOT6L, COA5, COCH, COG4, COG8, COL7A1, COMMD4, COPZ1, CORO1A, COX4I1, COX5B, COX6B1, COX7C, CPA3, CR1L, CR2, CRABP1, CREB5, CRHR1, CSDC2, CSRNP1, CSTPP1, CTF1, CTNNBL1, CTPS2, CTSH, CYB561D2, CYB5B, CYLD, CYP2D6, CYP7B1, DAAM1, DAG1, DALRD3, DAPP1, DBF4B, DBP, DCAKD, DCTPP1, DDB2, DDIT4L, DDX19B, DDX55, DDX60, DECR2, DENND11, DENND2B, DENND5A, DENR, DESI1, DHODH, DHX38, DIABLO, DIPK1A, DLEC1, DMRTA2, DMXL2, DNAAF19, DNAH10, DNAJA4, DNAJB14, DNAJB7, DNAJC27, DNAJC30, DNAJC5G, DOC2A, DOCK3, DOK7, DPEP2, DPEP3, DPYSL3, DPYSL5, DR1, DRC1, DRD2, DSN1, DTX3, DVL1, DYNLT1, DYRK1A, EBNA1BP2, ECHDC2, EDN1, EEPD1, EFCAB13, EFTUD2, EIF2B1, EIF2B4, EIF3C, EIF3CL, EIF3D, EIF4E, EIF4E3, EIF4H, ELL, ELOVL2, EMCN, EMILIN1, EP300, EPHB1, EPS15, ERG, ESYT1, ETFA, ETS2, EXD2, EXOG, EXOSC6, F2, FAABTP, FAAH2, FAF1, FAHD2B, FAM114A1, FAM13A, FAM178B, FAM180B, FAM187A, FAM228A, FAM228B, FAXC, FBRS, FBXL16, FBXL19, FBXL4, FBXO22, FGD3, FGF21, FHIP1B, FIMP1, FKBP1B, FMNL1, FNBP4, FNDC10, FNDC4, FOCAD, FOSL2, FOXP1, FOXR2, FRS2, FTL, FTO, FUT1, FUT2, FUT9, FZD2, FZD9, G0S2, GADD45B, GALNT1, GATB, GBP1, GBP2, GCH1, GCKR, GCM2, GDE1, GDF7, GDPD3, GET1, GFOD1, GGH, GID4, GIP, GJC1, GLG1, GLS2, GMPPB, GNAI2, GNAO1, GNAT1, GNGT2, GOLPH3L, GORASP1, GOSR2, GPAT2, GPBAR1, GPER1, GPN1, GPR137, GPR139, GPR84, GPRC5B, GPS2, GPX1, GRAMD1C, GRK4, GRWD1, GSDMD, GTF2H3, GTF2IRD1, GTF3C1, GTF3C2, GTPBP1, GTSF1, GYS1, H2AZ1, HACD4, HAGHL, HAPLN3, HARBI1, HAS3, HBZ, HCAR1, HCAR3, HDC, HEMK1, HERC5, HES4, HEXIM1, HEXIM2, HGFAC, HHAT, HIGD1B, HIGD2A, HIP1R, HIRIP3, HIVEP1, HKDC1, HMG20A, HMGN1, HNRNPA1, HOXB1, HOXB13, HOXB2, HOXB3, HOXB4, HOXB6, HOXB7, HOXB8, HOXB9, HOXC10, HOXC11, HOXC12, HOXC13, HOXC4, HOXC5, HOXC6, HOXC8, HOXC9, HP, HPR, HS1BP3, HS3ST2, HSD11B1, HSD17B14, HSD3B7, HTT, HYAL1, HYAL2, HYAL3, HYDIN, HYKK, IARS1, IFI44, IFI44L, IFIT1, IFRD2, IFT172, IGF2BP1, IGSF9B, IHO1, IL15, IL15RA, IL18, IL27, IL4R, IMP3, IMPDH2, INKA1, INO80E, INPP5D, IP6K1, IP6K2, IQCK, IRAG1, IREB2, IRF6, IRF8, IRX3, IRX5, IRX6, ISG15, ISL2, IST1, ITGA5, ITGA7, ITGAL, ITGAM, ITGB3, ITSN2, IZUMO1, JAK2, JAM3, JMJD8, JOSD1, JTB, KANSL1, KANSL3, KAT8, KATNIP, KBTBD4, KCNAB2, KCNH1, KCNJ6, KCNMB4, KCTD13, KCTD16, KDM2B, KHK, KIF22, KLB, KLF11, KLF8, KLHDC8B, KLHL17, KLHL29, KLHL5, KLHL9, KMT5A, KNOP1, KNTC1, KPNB1, KRTCAP3, KYNU, L3MBTL2, LAMA3, LAMB2, LAMP2, LAMTOR3, LAP3, LARS1, LAT, LCA5L, LDAH, LGALS3BP, LGR5, LIAS, LILRB4, LIMK1, LMAN2L, LMF1, LMO1, LPAR5, LPCAT2, LPGAT1, LRFN1, LRP4, LRPAP1, LRPPRC, LRRC10, LRRC37A, LRRC37A2, LRRC37A3, LSMEM2, LY6D, LYPD2, LYSMD3, MADD, MAF, MAGEH1, MAK, MAMSTR, MAN2C1, MANBAL, MAP1LC3A, MAP4, MAPK3, MAPKAPK3, MAPRE3, MAPT, MARVELD3, MAZ, MBLAC2, MC4R, MCHR1, MCRIP2, ME3, MEF2C, MEI1, METAP1, METRN, METTL26, METTL27, MFSD2B, MGAM, MGAM2, MGAT3, MIB2, MITF, MKS1, MLLT3, MLST8, MLXIP, MLXIPL, MMP23B, MMS22L, MON1A, MOV10, MPHOSPH9, MPP3, MPV17, MROH8, MRPL11, MRPL33, MRPL53, MS4A4A, MSANTD1, MSLN, MSRA, MST1, MST1R, MT1A, MT1E, MT1F, MT1G, MT1H, MT1M, MT1X, MT2A, MTCH2, MTCL2, MTRFR, MTTP, MUC1, MVP, MX1, MYBPC3, MYBPH, MYD88, MYEF2, MYG1, MYL11, MYLIP, MYO9B, MYOF, MYRFL, N4BP2, N4BP2L1, NAA80, NAGA, NCAM1, NCF4, NCKAP1L, NCKIPSD, NDRG2, NDRG3, NDUFA6, NDUFAF3, NDUFB10, NDUFS3, NFAM1, NFAT5, NFATC2IP, NFE2, NFE2L1, NFKB1, NGFR, NHLRC4, NICN1, NICOL1, NIP7, NLRC5, NLRP14, NME4, NME6, NMT1, NNAT, NOB1, NOC2L, NOP14, NPC1, NPEPPS, NPHP4, NPIPB11, NPIPB12, NPIPB13, NPIPB6, NPIPB7, NPIPB8, NPIPB9, NPRL2, NPRL3, NQO1, NR1H3, NRBP1, NRDC, NRG4, NRIP3, NSF, NSUN5, NTN5, NUBP2, NUDT1, NUDT21, NUP160, NUPR1, NUTF2, ODC1, OGFOD1, OGFOD2, ORAI3, ORC3, OST4, OXSR1, P4HTM, PA2G4, PACSIN3, PAQR6, PARP2, PARP3, PATL2, PBRM1, PBX3, PCDH10, PDCD6, PDE1B, PDF, PDK2, PDPR, PDS5A, PDZRN3, PEAK1, PERM1, PFDN5, PFKFB2, PFKFB4, PFKM, PFN4, PGAP2, PGAP6, PHACTR1, PHETA2, PHF20, PHF5A, PHKG2, PHLPP2, PHOSPHO1, PICALM, PIGN, PIGP, PIGQ, PIGU, PIK3C3, PITPNM2, PLA2G4C, PLAAT4, PLAC8L1, PLB1, PLCD3, PLD3, PLEKHA4, PLEKHB1, PLEKHG4, PLEKHM1, PLEKHN1, PLIN4, PLS1, PLXNA1, PLXNB1, PMAIP1, PMFBP1, PMM1, PNPO, POLR3H, POM121, POU3F2, POU4F3, POU6F2, PPM1G, PPP1CB, PPP2R1B, PPP4C, PPP4R2, PRAC1, PREB, PRELID2, PREPL, PRKAR2A, PRR14, PRR30, PRR35, PRRT2, PRSS37, PSMA4, PSMB10, PSMC3, PSMD7, PSME1, PSME2, PSME3, PSMG1, PSTPIP1, PTGER3, PTK2, PTK2B, PTP4A3, PTPDC1, PTPMT1, PTPN9, PTPRB, PTPRJ, PTPRM, PTPRR, PTS, QARS1, QPRT, QRICH1, RAB10, RAB27B, RAB34, RAB3IP, RAB40C, RAB5IF, RABEP2, RANBP10, RANGAP1, RAP1GDS1, RAPSN, RASA1, RASIP1, RASSF1, RBBP8, RBKS, RBL1, RBL2, RBM12B, RBM27, RBM47, RBM5, RBM6, RBX1, RCN2, RCOR3, REC8, RELCH, REXO5, RFC1, RFC2, RFWD3, RGL2, RGS1, RGS12, RHBDL1, RHOA, RHOT2, RIC3, RILPL1, RILPL2, RIOK3, RIT2, RMC1, RNF11, RNF123, RNF151, RNF152, RNF223, RNF31, RNF4, RNF40, RPGRIP1L, RPL12, RPL18, RPL27A, RPL41, RPL9, RPN2, RPRML, RPS11, RPS2, RPUSD1, RRAGB, RRAS, RSRC2, RTN1, RTTN, RUNX1T1, RUVBL2, SACK1E, SAMHD1, SBK1, SBNO1, SCAF1, SCAPER, SCD, SCN5A, SCNN1D, SCUBE2, SDSL, SEMA3F, SEMA4C, SEPHS2, SEPTIN1, SERTAD4, SETD1A, SEZ6L2, SF3B3, SF3B6, SGF29, SH2B1, SH3BGR, SH3RF2, SHISA5, SIX2, SIX3, SKIC8, SLA2, SLC18B1, SLC22A1, SLC24A2, SLC25A17, SLC25A20, SLC25A4, SLC26A6, SLC30A3, SLC35D4, SLC35F6, SLC39A13, SLC39A8, SLC4A1AP, SLC5A6, SLC6A2, SLC75A1, SLC7A1, SLC8A2, SLC9B1, SLX1A, SLX1B, SMCO4, SMDT1, SMIM13, SMIM14, SMUG1, SNF8, SNRNP35, SNU13, SNUPN, SNX10, SNX17, SNX33, SOFU1, SOX8, SP2, SP6, SPACA4, SPATA31H1, SPATA32, SPHK2, SPI1, SPIN2A, SPIN2B, SPIN3, SPINK1, SPINK8, SPN, SPNS1, SPOP, SPPL2C, SRCAP, SREBF1, SREBF2, SSU72, ST13, STARD10, STARD6, STAT1, STAT5A, STH, STK33, STPG2, STUB1, STX1A, STX1B, SUCLA2, SULT1A1, SULT1A2, SULT1A3, SULT1A4, SULT2B1, SUPT7L, SWAP70, SYT14, SYT4, TANGO6, TAOK2, TARBP2, TAS2R38, TAS2R4, TAS2R5, TAT, TBC1D10B, TBC1D4, TBKBP1, TBL2, TBL3, TBX21, TBX6, TCEAL1, TCERG1, TCF23, TCF4, TCTA, TCTN2, TEF, TESPA1, TGIF2, TGIF2-RAB5IF, THAP11, THAP2, THEM6, THUMPD1, THYN1, TLCD3B, TLDC2, TLR1, TLR10, TLR6, TMA7, TMC5, TMED2, TMED5, TMED6, TMEM115, TMEM127, TMEM131, TMEM143, TMEM156, TMEM161B, TMEM170B, TMEM214, TMEM219, TMEM266, TMEM41B, TMEM52, TMEM71, TMEM9B, TNFRSF18, TNFRSF4, TNFSF13B, TNIP2, TNRC6B, TOB2, TOMM40L, TP53I3, TPI1, TRABD2B, TRAF3IP3, TRAF5, TRAF7, TRAIP, TRDMT1, TREX1, TRIM50, TRIM54, TRIM66, TRIM74, TRIQK, TRMT10A, TRMT61B, TRO, TRPM4, TSNARE1, TSNAXIP1, TSPAN3, TSPAN5, TSPAN8, TSR3, TTC12, TTC21A, TTC27, TTC3, TTC32, TTC39A, TTC39C, TTLL10, TTLL6, TUB, TUBB4B, TUFM, TUSC2, TXNL1, TXNL4B, UBA7, UBE2D3, UBE2J2, UBE2K, UBE2L6, UBE2Q2, UBE2Z, UBQLN2, UBXN2A, UCHL1, UCN, UCN2, UGDH, UNC50, UQCRC1, USP19, USP4, USP51, UTP25, UTP4, VAC14, VAMP5, VCF2, VCPIP1, VILL, VPS26C, VPS33A, VPS35L, VPS37B, VPS37D, VPS41, VPS4A, VWDE, WARS1, WBP2NL, WDCP, WDR19, WDR24, WDR43, WDR48, WDR6, WDR7, WDR90, WEE1, WEE2, WFIKKN1, WNT3, WNT7A, WNT9B, WWP2, XIRP1, XPNPEP3, XPO6, XRCC6, XYLB, YAE1, YIPF5, YOD1, YPEL3, ZAP70, ZBTB16, ZC3H10, ZC3H7B, ZCCHC8, ZFHX3, ZFYVE16, ZFYVE28, ZNF114, ZNF19, ZNF214, ZNF23, ZNF385A, ZNF391, ZNF48, ZNF480, ZNF512, ZNF513, ZNF521, ZNF589, ZNF629, ZNF646, ZNF652, ZNF664, ZNF668, ZNF688, ZNF689, ZNF747, ZNF764, ZNF768, ZNF77, ZNF771, ZNF785, ZNF800, ZNF821, ZRANB2, ZXDB

Column: 41380_2023_2174_MOESM2_ESM.xlsx-Table_ST13-Unnamed_4
Genes (7): CADM2, DRD2, FTO, GCKR, KLB, SLC39A8, SLC3A1

Column: 41380_2023_2174_MOESM2_ESM.xlsx-Table_ST15-Unnamed_9
Genes (69): ADGRB1, ADH1B, AGRN, ALDH2, ANAPC4, ANKRD36, AUTS2, BCAR3, BOLA2B, CADM2, CBX5, CHRNA3, CPNE4, DDIAS, DOC2A, DRD2, EXOG, FAF1, FBXL16, FOCAD, FOXP1, FOXR2, FTO, FUBP1, GCKR, GPR139, GRXCR1, HMGN1, HTT, IGF2BP1, IGSF9B, IHO1, IZUMO1, KCTD16, KIT, KLB, KLHL29, MAGEH1, MLXIPL, MPHOSPH9, MSANTD1, MTF2, NOB1, NPAS3, NPC1, NUP160, PHACTR1, PKD1L3, PMFBP1, POU6F2, RBM25, RBM27, RIT2, SACK1E, SAMHD1, SBK1, SCAPER, SELENOV, SIX3, SLC39A8, STK33, SULT1A1, SYT14, TCF4, TMEM161B, TNRC6A, WRAP53, XRCC6, ZFHX3
